Source: Rummagene, which extracts columns of genes from supplementary tables. Genes are given as human symbols even where the study used another organism, and not in the table's order.

Genes (6): ABCD4, ACSF3, MMAA, MMAB, MMACHC, MMUT
Column: 41598_2025_Article_1563.nxml-Table_1-Gene; 41598_2025_Article_1563.nxml-Table_3-Gene

Paper: PMC12069583
